Gene lists read by software from the paper's tables and supplementary files (Rummagene). Names were converted to human gene symbols, whatever the organism studied; row order is not kept.

Genes (39): APOB, BECN1, DNAH14, MPRIP, HOMEZ, RYR1, SLU7, SMARCAL1, LRTOMT, RANBP3, SVEP1, SDHD, MYLK, TNFAIP6, DMRTA2, DSP, BRCA1, PDS5A, BRCA2, SNX19, UROS, MAP6D1, KCNQ1, ZNF484, ANGPT1, ATP6V1E1, FAM131C, APC, MYH7, INPP4A, CD177, PIBF1, PLBD1, MEF2A, TSC1, LDLR, SNX16, GCNT2, OR56A5
Column: 13073_2015_207_MOESM1_ESM.xlsx-S1-Gene_Symbol

Genes (38): APC, PIBF1, SLU7, BRCA1, ZNF484, RANBP3, MAP6D1, ATP6V1E1, DSP, BECN1, GCNT2, TSC1, MYH7, RYR1, SNX16, INPP4A, PLBD1, TNFAIP6, SVEP1, SDHD, SMARCAL1, PDS5A, CD177, DMRTA2, BRCA2, APOB, UROS, MPRIP, MYLK, LRTOMT, ANGPT1, FAM131C, KCNQ1, OR56A5, SNX19, MEF2A, LDLR, HOMEZ
Column: 13073_2015_207_MOESM1_ESM.xlsx-S4-Gene_Symbol

Genes (26): BRCA2, OSBPL8, MEF2A, SCN5A, PRR21, DSP, ZC3H3, ZNF233, PABPC3, RYR2, UBXN11, NTRK1, BRCA1, ALMS1, PPFIA2, MSH6, NCF1, NME4, VPS13B, PIEZO1, DYNC1LI2, PRIM2, WNK4, APOB, FAM120A, MYO3B
Column: 13073_2015_207_MOESM1_ESM.xlsx-S5-Gene_Symbol_Gene_cards

Genes (69): RAD17, VSX1, SHKBP1, ARHGDIB, MUC12, RECQL5, NUTM2B, MUC6, RPS2, PODXL, RPTN, MAGI1, MUC4, FAM86B2, MEGF8, MORC1, DGKB, CD177, HLA-A, TCHH, NCOA6, MYH7, TYK2, PRDM6, HOMEZ, ANKRD36, RBMX, TSC2, GDF7, MMP17, OR10G4, TAS2R43, PLXNB3, NALF2, PRKCSH, CYP2A7, FAM110A, OR7E24, OR1D5, HRNR, DPEP3, MAP3K15, RECQL4, COL12A1, IFNG, TAPT1, SPC25, DSPP, PCDHB13, MPRIP, POTEC, ATP6V1E1, HERC2, PCNX2, ALMS1, HEY2, TCF25, NOC4L, CD24, GUSB, MUC5B, CYP2D6, PCDHB8, KDM3A, MAGEF1, NOTCH1, HRCT1, DENND4B, ZNF516
Column: 13073_2015_207_MOESM1_ESM.xlsx-S6-Gene_Symbol_Gene_cards

Paper: PMC4558641
